Gene lists read by software from the paper's tables and supplementary files (Rummagene). Names were converted to human gene symbols, whatever the organism studied; row order is not kept.

Genes (25): CSMD2, GRK2, HNF4A, ARRB2, PRKACG, GNAL, GNG7, ELAVL1, REEP1, JUN, GNGT1, UBC, INS, GNB1, GNG13, KCNJ5, GRK3, PRKACA, RTP2, APP, PRKACB, TAF1, RTP1, C1orf94, ARRB1
Column: 41398_2024_Article_2811.nxml-Table_2-NAGA

Genes (496): PPIH, HTR6, JAM3, P2RY2, ALDH18A1, TCHH, APOC3, RHOG, RER1, NOLC1, LRRC20, IKBKE, GNAL, KIF20B, PDE4B, RAB42, PSMA1, CTNND1, NEURL1, ACRV1, NGF, TCERG1L, RAB30, ITGA8, ZBTB17, CD48, CADM1, PTPRF, SHOC2, MACF1, KANK4, FEN1, EIF3F, BTRC, ACTN2, FYN, DNAH14, OPCML, CD53, LMO4, FAM20B, PTPN7, PRKACB, AGT, RRM1, RPS3, PTEN, HIPK1, PTPRC, SHISA4, NDUFS8, RPS24, LAMTOR5, ZMYND12, DNAJB4, LDHA, TEAD1, CCN1, DDAH1, PPA1, ABTB2, CCSAP, SPATA6, PRMT3, HTR3A, WLS, CAT, TRIM48, OR5B3, PIGK, EP300, CNTN2, CHAT, NEBL, TNR, GDI2, XPO1, CSMD2, HPS1, DUSP12, PARP1, CDK1, SLC2A1, MS4A10, HSP90AA1, PRSS23, CD44, EGFR, NPHP4, BAG3, ARHGEF17, QSER1, TMEM132A, FAU, AGBL4, LGR6, ESRRG, MYOD1, OR51A2, TMEM109, OR10A5, ARHGAP32, LBX1, RAB38, ARRB2, CR1, CEP350, SAR1A, DUSP10, KCNJ5, AKR1C3, ATPAF1, RYR2, GNG7, NXF1, SMCP, DDOST, RAB18, CEP170, TP53, USP24, YBX1, CYB5R1, CCT3, TP53AIP1, GAS2, BTAF1, MIIP, SMNDC1, FAM171A1, HSPB7, MACROH2A2, HTR3B, UBC, DRD2, DESI2, CIROZ, ADRA2A, OR10A3, PRDX1, BOLL, RRAS2, ARHGEF10L, S100A11, NTSR2, KIN, PPFIA4, FBXO6, KIRREL3, KCNQ4, INSRR, PAX2, NME7, ABL2, ARRB1, JUN, LDLRAD3, VCAM1, GRK2, MOV10, SHLD2, NTM, WNT11, CD55, GNB1, FPGT-TNNI3K, CTNNA3, IVL, PATJ, MICAL2, GLUL, REN, RCC1, PHACTR4, SRSF4, FGR, ZBTB18, LPGAT1, PPP2R5B, P2RY6, NODAL, PARVA, FOXJ3, TYSND1, APP, NRAS, HNRNPR, PTGS2, PKN2, NBPF10, DDI1, RCOR3, SLC5A9, CASP1, VAMP3, FMO4, COL11A1, PRKG1, UBASH3B, ATP1A1, DDX20, CCDC86, GNGT1, SOAT1, L1TD1, PRPF19, RBM15, EHD1, TNNI3K, DHX9, PPP6R3, GRK3, GNG13, OR10W1, OTUD3, ADIPOR1, CDC20, PLPP3, AGL, ZCCHC24, CTRC, BUB3, OR52A1, TUT4, FCGR2B, SRGAP2, RTP2, ACTA1, PLEKHM2, SORL1, TMEM183A, LMO1, FASLG, OR9I1, PHF21A, ARL8A, OLFML2B, ACTR1A, ABCC8, HSPA6, ARHGAP21, LHX8, PLOD1, SSX2IP, SLC35A3, LSP1, EFCAB14, TGFBR3, HNRNPF, HDAC1, MYEOV, NBPF12, EFEMP2, ATF6, MAPK8, PPP1CA, SP1, SDF4, EIF3M, THY1, CDC42, FCGR3B, EIF3I, SORCS1, NOS1AP, CTSS, PAPSS2, RNF186, CAPZB, COPB1, EPRS1, CTSC, GNAI3, ZNF669, MORN1, LRRC32, FTH1, OR5B17, PFKP, CITED4, SH3PXD2A, SHC1, C1orf94, AKT3, BBOX1, FCHSD2, TCIRG1, KCNAB2, ABCC2, MINPP1, DIP2C, NEK2, ARHGAP22, PIP4K2A, DEPDC7, OR1S2, COL24A1, MGST3, ADSS2, FMOD, SKI, EDEM3, AJAP1, CTSD, S100A10, CABCOCO1, REEP1, TRNAU1AP, KCND3, ZMIZ1, ITIH2, JAK1, CD247, USH2A, KCNH1, FAS, VIM, SPMIP3, OR51L1, PRKACA, HSPA8, LBR, BIRC2, SVIP, KDM1A, ST6GALNAC5, CTPS1, ECHS1, NR5A2, SLC18A3, LCOR, CTR9, ZPR1, TAF12, PINK1, SUCO, KCNMA1, KLHL35, CACNA1E, AIFM2, ARAP1, GNL2, GPR37L1, F2, OR4A15, LAD1, TAF1, DGKZ, SPRR1B, C10orf53, ARID5B, PPIE, ITIH5, TMCO1, HSD17B12, PTGDR2, ILK, RAB4A, RNPEP, USP6NL, PUM1, NPFFR1, CCND1, ATP5F1C, APOA1, AK2, ESR1, GTF2B, OGA, KRTAP5-9, CD34, DAB1, EPS15, SF1, FZD4, E2F8, ASTN1, RTP1, TIMM17A, CD2, FPGT, CDC123, ADAM12, GLYAT, CXCL12, PRELP, KLF6, TOR3A, VPS26A, CACHD1, ENO1, RET, LRP5, KCNA4, FGFR2, ACTA2, SPRR2G, OR9Q1, TCP11L1, CCDC179, HPSE2, AKT1, NIBAN1, EFHD2, HNRNPU, GRM5, PIK3CD, SLC25A34, OR52J3, CREB3L1, ZP1, GHITM, PDGFD, OR52E2, MMP26, IPO9, NTRK1, NCAM1, OR52A5, MKI67, GNG5, SLC15A3, CD6, INS, TCTN3, GFRA1, ANK3, RPL22, RPTN, SETDB1, EPHA2, DISC1, CUL5, LRRIQ3, PPIF, MYC, ALDH9A1, SERPING1, FBLIM1, HBB, TRABD2B, PYROXD2, LMOD1, NAV2, H3-4, SMC3, CKAP5, ZNHIT6, SORBS1, SFN, MEN1, RHOC, CALML3, GMEB1, MFN2, TRIM66, TRAF5, PAX6, IGF2, LAPTM5, CASP4, OBSCN, PSMA3, PABPC4, KCNA10, NRG3, ITGB1, WDTC1, ACOT7, PRKACG, HRAS, ZBTB16, HSPG2, CTNNB1, KCNQ1, BUD13, CLCNKB, PRCP, CR2, SLC1A2, CEP164, SPEN, LCK, PDCD4, PANK1, HNF4A, GLUD1, RNF2, DLG2, TNNI2, RABGGTB, FCRLA, ELAVL1, CAMK1D, WT1, ZNF593
Column: 41398_2024_2811_MOESM1_ESM.docx-3-Gene_List

Paper: PMC10891068
